Paper: PMC8324295
Source: Rummagene, which extracts columns of genes from supplementary tables. Genes are given as human symbols even where the study used another organism, and not in the table's order.

Column: elife-69047-fig4-figsupp1-data2.xls-PSMD10_proteinGroups-Gene_names
Caption: Numerical data for Figure 4—figure supplement 1C
Genes (295): COXFA4, LRPPRC, SEC24C, BAG2, CCT7, IDH3B, SEC61A1, UBLCP1, YBX1, BMAL1, XRN1, CCT4, PSMD1, DRG1, RPS18, MCCC2, PPP2R1A, PRDX3, SHROOM3, ACBD3, EMD, RTRAF, AHSG, DHX15, DPM1, NUP93, CDK5RAP1, DCAF7, GNB1L, PSMD12, SLC3A2, HSPH1, KRT1, IRS4, YWHAZ, DNAJC2, RPS3A, SLC27A4, TXN, LANCL2, COPB2, RTF2, SDHA, SERPINH1, APOA1, COL3A1, ATXN2L, PSMC2, PRKDC, NSUN2, RPL11, MCM6, DBR1, RANBP17, DDX6, FARSB, LMNB1, DUSP9, KARS1, RTCB, MTHFD1L, CAPZB, NDUFS1, CHORDC1, IRF2BP2, IRAG2, TNRC6B, GART, SLC25A1, OPLAH, RPS3, CDC73, SEC23B, PSMC1, SEC23A, GTPBP6, AMOT, MFAP2, SRP14, WBP2, NUP155, TUBB4A, H2AC21, NUP214, TMPO, DPYSL3, ELAC2, WARS1, PTPN11, DDX17, PSMD3, IMPDH2, CLTC, EEF1G, RCC1, RPS14, ANAPC10, AHCY, HELLS, RNF25, ALDH18A1, OTUB1, DNAJA2, UBE2M, PCBP2, RNF113A, CSNK2A2, SLC25A5, NEK9, EBP, SNRNP200, ATP5MK, CPOX, GTF2I, CCT3, RPS5, AAR2, HSD17B10, PDCD2L, DNAJC7, RPS16, PITHD1, DBN1, KPNA1, PLS3, HSDL2, RPL23, TCP1, METTL2B, FAR1, MTHFD1, PSMD6, PEF1, CAD, DUT, FASN, EIF4B, SNX27, ANLN, TXLNA, RPS11, PFDN2, GMPS, NONO, DARS1, TUBA1C, C1QBP, HNRNPH2, PLBD2, SAMHD1, RCC2, SLC25A6, CTPS1, CCT6A, NPM1, CDK9, PSMD14, RIOX2, PRPF8, SNRPD3, ABCF2, RUVBL2, DNAJA1, PCBP1, AHSA1, TIPRL, ALB, TRAP1, RPS10, PSMD13, PRPSAP2, DLAT, HSD17B12, ZC3H13, RANBP1, LRRC47, GFPT1, PSMC4, SRP68, HPRT1, SFPQ, NATD1, S100A9, EWSR1, TUFM, CSRP2, PPIL2, SF1, PDIA6, CSNK2B, SEC23IP, AIFM1, CDK4, RBM33, RPS20, TRMT10C, PAX6, LUC7L2, EIF3D, KHDRBS1, SMU1, LAGE3, PARP1, MCTS1, DCTPP1, ATAD3A, HNRNPH1, SLC16A1, EIF3I, UBA5, SDHB, PAICS, YWHAQ, SLC25A13, CKAP5, RUVBL1, KPNB1, MCM5, HRNR, WNK1, PCMT1, ZNF705A, RPL10A, PTBP1, MCM7, TRIM28, DDX1, CPXCR1, HSP90AB1, EEF2, RPL29, MCMBP, RPL5, PELP1, SKP1, SLC25A11, CMAS, DOCK7, ISYNA1, PSMC3, CSTB, PSMC5, USP22, TTLL11, ADAR, NSF, USP44, RPN1, MYO5C, MGME1, HSPD1, ZC3HAV1L, DPYSL2, PSMD4, PM20D2, SLBP, ADSL, PGRMC1, PSMD10, RPIA, TTC21B, PSMD11, CLPB, RRM1, TIMM50, PRDX1, CHRNA2, SERPINB6, AFG3L2, KHSRP, MMAB, BUB3, RPL31, PPP4R3C, RPL38, SLC25A3, TRIM21, DHX9, STAT5B, XRCC3, EGLN1, NAGK, CCT8, GRB2, SLK, NUDC, PSMD7, ILF2, SEC61B, GCAT, ALKBH5, MOCS2, AASDHPPT, RPLP2, PPIL1

Column: elife-69047-fig4-figsupp1-data2.xls-PSMD10_peptides-Gene_names
Caption: Numerical data for Figure 4—figure supplement 1C
Genes (317): COPB2, ADAR, RNF113A, RPS27, CSNK2A2, RCC2, SRP68, ALDH18A1, CBS, EGLN1, PSMD7, DNAJC7, TMPO, ILKAP, AHCY, ACBD3, DUT, PRDX3, SEC24C, NATD1, KHSRP, ATP5MK, PSMC6, LAGE3, HSDL2, TRMT10C, TRIM28, HSPD1, PSMD12, DUSP9, ADRM1, TRIM21, SRP14, DBN1, YWHAQ, SHROOM3, MCM3, TUBA1C, DDX6, DDX3X, PSMD13, RPS18, MOCS2, FASN, PSMC3, MMAB, RPL29, DNAJA1, RPN1, XRN1, DPYSL3, CCT8, TIPRL, PSMC2, DHX15, SLC25A5, MCCC2, METTL2B, PLBD2, SLC25A13, PSMD1, PRDX1, PSMD14, TRAP1, RRM1, PAICS, RPS10, DDX1, LUC7L2, TNRC6B, BUB3, AIFM1, CPOX, IRAG2, UBLCP1, PGRMC1, GTPBP6, ELAC2, KPNB1, HNRNPH2, ANLN, ZNF705A, GSTM3, TXN, RNF25, XRCC3, ISYNA1, TXLNA, DARS1, APOA1, PRPF8, MTHFD1L, PLS3, PRPS1, SF1, HELLS, FARSB, COXFA4, GTF2I, CHORDC1, FAR1, EEF2, IRF2BP2, OTUB1, SERPINB6, HSD17B12, NPM1, SLC25A4, SKP1, MCTS1, WBP2, MYO5C, GCAT, MGME1, KARS1, CAPZB, NSUN2, RPL38, AAR2, STAT5B, SNX27, RPLP0, ALKBH5, SLK, YBX1, CTPS1, RPS11, MCM7, SNRPD3, RPLP2, TTLL11, NUP93, IMPDH2, PPP1CC, GNB1L, WNK1, MFAP2, RBM33, NUP214, H2AC21, SEC23IP, NEK9, RPL31, RBM14, DOCK7, MCM6, CPXCR1, AHSG, IRS4, EIF3D, CSRP2, PM20D2, RPS20, PRPSAP2, PDIA6, RPS3, CALD1, LMNB1, PTPRF, DDX5, SEC61A1, RCC1, MAP4, CDK9, ZC3H13, CDK5RAP1, AASDHPPT, MTHFD1, NUDC, YWHAZ, PRMT1, NDUFS1, PCMT1, ADSL, SERPINH1, PSMC5, PPIL2, CLTC, PSMD2, GRB2, RPL23, ABCF2, DPM1, AHSA1, DCAF7, CCT3, ATXN2L, SLC3A2, SEC23A, PFDN2, SDHA, CDC73, ILF2, S100A9, HRNR, RPIA, EBP, PSMD6, NSF, SFPQ, DDX17, PTPN11, RPS16, EIF4B, CHRNA2, NAGK, TUFM, DHX9, AFG3L2, MCMBP, NUP155, PSMC1, RPS5, TCP1, PSMD11, ZC3HAV1L, MCM5, SLC25A6, SEC23B, HSPH1, SAMHD1, AMOT, CMAS, BAG2, RPS14, OPLAH, PDCD2L, LANCL2, LRPPRC, UBA5, KHDRBS1, CTTN, SH3GL1, RUVBL1, SLC27A4, SNRNP200, PCBP2, ATAD3A, TTC21B, SLC25A11, GMPS, SLC16A1, CSNK2B, EMD, PRKDC, HPRT1, RTCB, DPYSL2, ANAPC10, RPL10A, DNAJC2, ALB, TUBB, RTF2, PPP4R3C, BMAL1, DNAJA2, PSMD3, CAD, HNRNPH1, SMU1, GFPT1, CKAP5, PPP2R1A, CLPB, DCTPP1, TIMM50, PCBP1, COL3A1, EEF1G, IDH3B, PPIL1, RTRAF, PSMD4, RPL11, DRG1, EIF3I, PEF1, PTBP1, CCT4, RUVBL2, PSMC4, PITHD1, CSTB, C1QBP, WARS1, KPNA1, SLBP, LRRC47, PSMD10, USP22, CCT6A, SERBP1, DLAT, RPS3A, CCT7, SLC25A1, SLC25A3, RANBP17, DBR1, RANBP1, HSD17B10, NONO, GART, USP44, SEC61B, PELP1, PAX6, PARP1, CDK4, EWSR1, CAPZA1, SDHB, UBE2M, RPL5, RIOX2, HSP90AB1

Column: elife-69047-fig4-figsupp1-data2.xls-PSMD10_NleE_proteinGroups-Gene_names
Caption: Numerical data for Figure 4—figure supplement 1C
Genes (254): GTPBP6, RPIA, SLC25A6, DHX15, COPS3, SLC25A1, MRPS27, PTBP1, TRIM28, BUB3, CCT4, THOC3, CCT3, LANCL2, LUC7L2, LRPPRC, RANBP3, PAICS, ALDH18A1, HPRT1, NONO, KPNB1, SLC25A4, RNPS1, SLC25A3, SNW1, SFPQ, RPS20, NAGK, ISYNA1, ALB, PDCD2L, OTUB1, FAM186A, CIAO1, KHSRP, SLC25A5, RARS1, HSPH1, RPS18, TUFM, DCAF7, HSD17B10, RPL10A, CCT6A, KIF2C, AMOT, HSPD1, RPL5, STOML2, PSMC1, CHORDC1, PSMC4, CTPS1, ANKRD31, FASN, MAD2L1, RUVBL2, GCAT, BAG2, TRMT1, ATXN2L, PLBD2, GNB1L, EEF1G, DDX1, RPN1, CAD, NDUFAF4, CENPH, SH3GL1, PSMD7, PLS3, RPS27, RPN2, ATP2A2, RPL28, TXN, GMPS, PPP2R1A, PPIL4, DRG1, AHSA1, DOCK2, SLC25A11, AAR2, CISD2, PCBP1, RNMT, NDUFS1, SLC25A13, HACD3, TRIM21, SNRNP200, PRKDC, CAPZB, RPS13, SLC27A4, DHCR7, TSPO2, CAPZA1, SLC16A1, SKP1, PMPCB, CSNK2B, CLPB, PSMC3, NPM1, PSMD1, UTS2, SKA3, PTPN11, MCMBP, ZC3HAV1L, SRP68, VAPA, XRCC3, RPS3A, SDHA, RPS7, KHDRBS1, DDX17, DUSP9, DOCK11, PRPF8, PSMD13, RRM1, RPL11, STAT5B, EIF3K, DNAJC7, ACBD3, SERPINB6, MTHFD1L, PRDX3, PSMD11, SEC23A, SEC24A, PSMD10, SLK, RNF113A, HNRNPH2, EEF1B2, SDHB, ERP44, TIMM50, PSMC2, TMPO, SERPINH1, COPA, IMPDH2, CPOX, MCM7, ILF2, DPYSL3, SF3B3, ABCD3, CLTC, CNN3, NT5DC2, ALKBH5, MCM5, TTK, CCT7, PCMT1, DCTPP1, PSMC5, CNP, PRPSAP2, GSTM3, PCNT, ATP5F1C, TRAP1, RPL38, COXFA4, EEF2, MARCKSL1, SF3B2, PSMD3, GTF2I, SLBP, TACC3, ADAR, RPS3, HDHD5, MCCC2, CDK5RAP1, CDK4, IDH3B, KPNA2, TBC1D4, PCBP2, C1QBP, DPM1, TCP1, GABRA4, RPL15, HSD17B4, PSMD12, CCT8, RPLP2, AIFM1, DNAJB11, RBM25, PRDX1, SEC23B, RPS5, RUVBL1, UBLCP1, EIF3D, SAMHD1, SEC24C, CSRP2, TIPRL, NDUFA13, SEH1L, RPP40, YWHAQ, RTCB, IRS4, PRMT3, SMU1, ALDH1B1, NUP155, PDIA6, PSMD4, GART, RPS16, MTHFD1, EWSR1, AFDN, FBXO22, SLC25A10, RCC2, AHCY, TMEM26, ABCF2, PSMD14, GYS1, DBT, PSMD6, SF1, MLEC, DNAJA2, NATD1, CSTB, STRAP, ADSL, HSDL2, THYN1, SSR4, RTRAF, PPIL1, HSPA6

Column: elife-69047-fig4-figsupp1-data2.xls-PSMD10_NleE_peptides-Gene_names
Caption: Numerical data for Figure 4—figure supplement 1C
Genes (275): HSDL2, KPNB1, HSD17B10, DNAJA2, SRP68, TIMM50, RANBP3, CHORDC1, MTHFD1L, SEC24C, ALB, DHX15, RPS3, DDX5, CCT8, SLC25A13, CTTN, DOCK11, RPS27, RPL10A, GSTM3, IDH3B, DCAF7, YWHAZ, ATP5F1C, SKA3, SEC23A, RPL15, PSMC2, HNRNPH2, C1QBP, DNAJC7, PRMT3, COPA, RPS5, KPNA2, PDCD2L, CBS, MCM5, ADSL, PCMT1, RPS3A, TMEM26, CDK4, OTUB1, BAG2, SEC24A, THYN1, PSMD6, SLC25A1, ALDH18A1, ABCD3, CSRP2, NAGK, GCAT, DPYSL3, EEF1B2, AAR2, EIF3D, PSMD10, GNB1L, SERPINH1, SF3B3, DHCR7, SLC27A4, CNP, CCT7, CDK5RAP1, ERP44, NUP155, NONO, SSR4, PSMD12, NPM1, TUFM, PSMD7, MYH4, RRM1, EEF2, MCMBP, PSMD11, RPIA, IRS4, TRIM21, TUBB, DUSP9, HPRT1, PCNT, MTHFD1, PSMC5, DNAJB11, DBT, EWSR1, NDUFA13, CAD, EEF1G, PCBP1, UBLCP1, LRPPRC, SEC23B, YWHAQ, GMPS, RPS13, HNRNPH1, GYS1, CIAO1, PSMD2, GABRA4, RPL28, PSMC4, TCP1, CAPZB, THOC3, SF3B2, CISD2, RPN2, SNW1, UTS2, KHSRP, SKP1, AHCY, HSP90AB1, TRIM28, HACD3, SERPINB6, PTPN11, SNRNP200, PAICS, TIPRL, PSMD4, SF1, RBM25, AHSA1, PDIA6, COXFA4, PSMD1, CCT3, FBXO22, SLC25A10, FASN, CTPS1, GART, MCM7, PSMC3, RNMT, CLPB, SLBP, PRPF8, CSTB, PSMC1, PPIL1, TBC1D4, STOML2, PRPSAP2, IMPDH2, PPP1CC, RNF113A, CCT4, CCT6A, AMOT, GTF2I, PRDX1, ALKBH5, ATXN2L, SAMHD1, RCC2, MAD2L1, RPL11, ACTG1, PSMD3, RPLP2, SLC25A11, PTPRF, SLC25A3, DOCK2, NATD1, RPS20, PTBP1, PLBD2, RPS10, PCBP2, RUVBL2, SLK, ANAPC10, ANKRD31, FAM186A, RPS16, CSNK2B, CNN3, CAPZA1, MRPS27, KIF2C, DCTPP1, RTCB, PRKDC, PPP2R1A, AIFM1, RPN1, SEH1L, PSMD14, RNPS1, TMPO, ABCF2, MLEC, BUB3, SH3GL1, LUC7L2, RTRAF, RPSA, EIF4A1, SLC16A1, XRCC3, SMU1, PMPCB, TRMT1, NT5DC2, SLC25A5, SDHA, CLTC, RARS1, RPS7, RPLP0, ALDH1B1, TRAP1, AFDN, PLS3, LANCL2, DRG1, ADRM1, TTK, MCCC2, TSPO2, NDUFAF4, HSD17B4, KHDRBS1, TXN, DPM1, ACBD3, MARCKSL1, PRDX3, CENPH, ADAR, STAT5B, STRAP, NDUFS1, SFPQ, DDX3X, HSPH1, DDX17, TACC3, RPS18, RPL5, SDHB, PSMC6, RPP40, SLC25A6, RUVBL1, PSMD13, RPL38, CPOX, PPIL4, EIF3K, HSPD1, ISYNA1, GTPBP6, MCM3, DDX1, SLC25A4, ZC3HAV1L, COPS3, ATP2A2, H1-4, HDHD5, VAPA, ILF2

Column: elife-69047-fig2-figsupp2-data1.xls-NleE_WT-K219Azi_3-Gene_names
Caption: Numerical data for Figure 2—figure supplement 2B
Genes (84): ENO3, LGALS7, APOB, ANXA1, FLG, FABP5, TRIM52, IGH, GAPDH, ACTN2, DSC1, HSD17B4, NPRL2, KRT16, JUP, TNNT3, TF, CASP14, LMNA, MYH13, MYH3, KRT1, TTN, NUFIP2, CSF2RB, A2M, KRT71, HRG, AGL, U2AF2, MYL1, S100A9, KRT10, APOC3, KRT6C, ATP2A2, KRT13, S100A8, KRT78, KRT5, MYH4, EPPK1, TPM4, TGM3, TUBA4A, TPM1, C1QC, HP, KRT2, KRT9, PYGM, NEB, KRT6B, KRT15, CALML5, G6PD, ATXN2, RPS18, MYH8, TUBGCP2, MYOM1, RPL15, C4BPA, UTP4, C1orf35, TXN, MROH2A, VTN, AK1, KRT80, ENO1, DSG1, PFKM, ATP10D, CALML3, KRT14, ASPRV1, ALB, CKMT2, POF1B, PDLIM5, TREX2, IPO7, KRT6A
